Paper: PMC8339321
Gene lists read by software from the paper's tables and supplementary files (Rummagene). Names were converted to human gene symbols, whatever the organism studied; row order is not kept.

Column: fmed-08-639250.nxml--Unnamed_0
Caption: Then, we can obtain a matrix, namely the total influence-relationship matrix T, shown in **Table 3**  The total influence-relationship matrixC11C12C13C14C21C22C23C24C25C31C32C33C34
Genes (8): CD82, CKLF, NUCLEOLIN, POLR3F, POLR3G, POLR3H, SUPT20H, TBL1XR1
